Paper: PMC8794265
Gene lists read by software from the paper's tables and supplementary files (Rummagene). Names were converted to human gene symbols, whatever the organism studied; row order is not kept.

Column: pntd.0009192.s003.docx-0-Protein
Caption: 4: https://doi.org/10.5281/zenodo.5838137 S1 Fig: https://doi.org/10.5281/zenodo.5838151) S2 Fig: https://doi.org/10.5281/zenodo.5838159) S3 Fig: https://doi.org/10.5281/zenodo.5838170) S4 Fig: https://doi.org/10.5281/zenodo.5838181) **S3 Table**  Prediction of miR target sites.(DOCX)  Click here for additional data file
Genes (5): DDIT3, HSPA5, ATF6, H6PD, ATF4
